Paper: PMC4636226 (part 2 of 18)
Source: Rummagene, which extracts columns of genes from supplementary tables. Genes are given as human symbols even where the study used another organism, and not in the table's order.

Column: pone.0141171.s005.xls-results_0_01_ALL_ENSG-MvFi
Caption: This file includes count-based expression data (matrix_counts) and the comparison matrix inputs for DESeq analysis and an overview of the results.(XLS)  Click here for additional data file
Genes (1700): AARSD1, ABCA10, ABCA2, ABCA5, ABCA7, ABCB1, ABCB4, ABCB8, ABCC10, ABCC2, ABCD4, ABHD14B, ABHD18, ABRACL, ABRAXAS1, ACAD8, ACADM, ACADVL, ACAP3, ACBD6, ACCS, ACIN1, ACTR10, ADAM28, ADAMTS1, ADAT2, ADCY4, ADGRB1, ADGRB2, ADH5, ADHFE1, ADTRP, AGMAT, AGPAT4, AHCY, AHI1, AHSA1, AIG1, AK1, AK5, AKAP7, AKAP8, AKAP8L, AKAP9, AKR1C1, AKR7A2, ALDH18A1, ALDH1B1, ALDH5A1, ALDH6A1, ALKBH6, ALS2CL, AMMECR1, AMT, AMY2B, ANAPC13, ANAPC16, ANAPC2, ANAPC4, ANKDD1A, ANKFY1, ANKHD1, ANKHD1-EIF4EBP3, ANKRD11, ANKRD12, ANKRD13D, ANKRD23, ANKRD36, ANKRD36B, ANKRD36C, ANKS3, ANKZF1, ANO8, ANO9, ANOS1, ANP32A, ANP32B, AP1G1, AP1G2, AP1S2, AP4B1, APBB3, API5, APP, APPL1, ARF4, ARFGAP1, ARGLU1, ARHGAP21, ARHGAP24, ARHGAP33, ARHGDIB, ARHGEF1, ARID4A, ARK2N, ARL14EP, ARL16, ARL5B, ARL6IP4, ARL6IP5, ARLN, ARMC10, ARPC3, ARPC5, ARRDC2, ARSA, ARSK, ARV1, ASB16, ASIC3, ATAD2, ATAD3B, ATAD5, ATF1, ATG16L1, ATG16L2, ATG2A, ATG4D, ATP13A1, ATP2A2, ATP5F1A, ATP5F1E, ATP5MC2, ATP5MC3, ATP5PB, ATP5PD, ATP5PF, ATP6AP2, ATP6V0E1, ATP8A2, ATP8B3, ATRX, B3GAT1, B4GAT1, BACC1, BAIAP2L2, BANF1, BANK1, BCL11A, BCL2A1, BCL2L13, BCL3, BCL7A, BCLAF3, BLCAP, BLK, BLOC1S5, BMAL1, BNIP3L, BOD1L1, BRAT1, BRD9, BRF1, BRICD5, BRK1, BTAF1, BTBD19, BTF3, BTF3L4, BTN2A1, BTN3A1, BZW2, C1QBP, C1QTNF12, C1QTNF6, C1orf115, C1orf159, C1orf162, C21orf58, C22orf39, C2CD2L, C2orf92, C5orf24, C8G, C9orf72, CACNA1I, CACNA2D2, CACNB1, CALML6, CAMLG, CAP1, CAPN10, CAPN15, CAPN3, CAPN8, CAPRIN2, CAPS, CAPZB, CARD14, CARF, CARMIL2, CARMIL3, CARS2, CASP8, CASZ1, CAT, CATSPER2, CBX1, CC2D1A, CCAR1, CCDC14, CCDC144A, CCDC146, CCDC154, CCDC159, CCDC17, CCDC180, CCDC188, CCDC200, CCDC25, CCDC57, CCDC78, CCDC88B, CCDC88C, CCDC97, CCDC9B, CCER2, CCNB1IP1, CCNG1, CCNI, CCNL1, CCNL2, CCNT1, CCT3, CCT4, CCT7, CCT8, CD19, CD1A, CD1C, CD22, CD24, CD27, CD3D, CD3G, CD40, CD48, CD53, CD74, CD79B, CD84, CD96, CDA, CDC42, CDCP1, CDH23, CDH24, CDIP1, CDK10, CDK11A, CDK14, CDK16, CDK3, CDK4, CDK5RAP3, CEBPE, CELF1, CELSR3, CENPT, CEP131, CEP164, CEP19, CEP290, CEP295, CEP43, CEP85L, CERS4, CES4A, CETN3, CFAP44, CFAP45, CFAP70, CFDP1, CFL1, CHI3L1, CHKB, CHTF18, CHTF8, CHURC1, CIAO2A, CIAO3, CIMAP1B, CISH, CLASRP, CLCN2, CLCN4, CLCN6, CLCN7, CLDN15, CLDND1, CLDND2, CLEC17A, CLK1, CLNS1A, CMPK1, CMTM3, CMTR1, CNIH1, CNKSR1, CNN2, CNN3, CNTD1, CNTRL, COA8, COBLL1, COL5A2, COL7A1, COMMD6, COMMD8, COPS9, COPZ1, COQ10A, CORO2B, CORO6, CORO7, COX16, COX7A2L, COX7C, COXFA4, CPNE3, CPNE5, CPQ, CPSF1, CPT1B, CREBZF, CROCC, CRTAM, CRYGS, CRYL1, CSAD, CSDE1, CSTB, CTC1, CTDSP2, CTLA4, CTSK, CUL7, CUL9, CUX2, CXXC5, CXorf38, CXorf65, CYB561A3, CYP2D6, CYP2E1, CYP4F3, D2HGDH, DACT1, DAD1, DAG1, DAP, DAP3, DARS1, DBH, DCAF15, DCAF16, DCAF4, DCAF8, DCK, DDAH2, DDHD1, DDIT3, DDOST, DDX11, DDX17, DDX39A, DDX47, DDX51, DDX56, DEF8, DENND4B, DENR, DEPDC5, DGKA, DGKE, DGKQ, DHCR7, DHRS7, DHX40, DIABLO, DICER1, DIP2A, DLEC1, DLG5, DMAP1, DMPK, DMTF1, DNAH1, DNAH17, DNAH8, DNAJB13, DNAJC8, DNASE1, DNHD1, DOCK3, DOT1L, DPH1, DPH5, DPY30, DPYD, DPYSL4, DRC3, DRG1, DSC1, DSP, DSTN, DTD2, DTX3, DTX4, DUS3L, DUSP8, DVL1, DYNC1I2, DYNC1LI2, DYNLT1, DYSF, E4F1, EAF2, EBF1, EBPL, ECHDC2, ECHS1, EDRF1, EEF1A1, EEF1B2, EEF2, EEF2K, EFEMP2, EFHD1, EGLN1, EHBP1L1, EIF1AX, EIF1AY, EIF2S2, EIF2S3, EIF3D, EIF3E, EIF3F, EIF3H, EIF3I, EIF3K, EIF3L, EIF4A1, EIF4B, ELK3, ELMO3, ELMOD3, EME2, EML3, ENC1, ENGASE, ENO3, ENOSF1, ENTPD4, EPHB4, EPHX1, EPM2AIP1, EPRS1, ERCC3, ERCC5, ERG28, ERGIC3, ERLIN1, ERMARD, ERMN, ERO1B, ERP27, ERP29, ERVK3-1, ESD, ETHE1, EVI2A, EVI2B, EXD3, EXOC4, EXOG, EXOSC2, EXT2, F2RL1, FAABTP, FAM107B, FAM111A, FAM153A, FAM177B, FAM193B, FAM209A, FAM209B, FAM220A, FAM221A, FAM229A, FAM91A1, FANCA, FANCD2, FASTK, FBF1, FBLN5, FBN2, FBXL5, FBXO25, FBXO41, FBXO44, FCER2, FCF1, FCHSD1, FCN1, FCRL1, FCRL5, FCRLA, FEM1C, FGFR1OP2, FGFR4, FGFRL1, FHIP2A, FHIP2B, FHL1, FKBP11, FKBP14, FKRP, FKTN, FLI1, FLT3LG, FLVCR1, FLYWCH1, FN1, FOSL2, FOXO1, FRMD4A, FUNDC1, FXYD5, FYRD1, FYTTD1, FZD6, GABPB2, GAK, GALNT1, GALNT13, GALNT3, GALT, GAS6, GBE1, GBF1, GCA, GCC2, GCNA, GDI2, GDPD3, GHITM, GID4, GIGYF1, GIMAP1, GIMAP4, GIPR, GK5, GLB1L2, GLI4, GLO1, GLRX, GLYCTK, GM2A, GNA12, GNAL, GNRH1, GOLGA1, GOLGA3, GOLGA4, GOLGA8A, GOLGA8B, GOLGB1, GOLPH3L, GON4L, GORAB, GP1BA, GPA33, GPAT2, GPAT3, GPATCH11, GPC2, GPI, GPN3, GPR171, GPR3, GPR35, GPRASP2, GPRIN3, GPS2, GPT, GPX7, GRIN2C, GRIN3B, GRIPAP1, GRM2, GRN, GSDMB, GSE1, GSTM2, GSTO1, GTF2A2, GTPBP10, GTPBP2, GTPBP3, H2AC6, H3-3A, HACD2, HADHA, HAGHL, HAUS3, HAUS5, HCST, HDAC10, HDHD2, HEATR3, HEBP1, HECTD3, HELB, HEMGN, HEMK1, HES4, HEXD, HGS, HINT1, HIP1R, HIPK2, HIPK3, HKDC1, HMBOX1, HNRNPA1L3, HNRNPC, HNRNPH1, HOOK2, HOPX, HP, HS3ST1, HSD17B11, HSD17B12, HSD17B4, HSDL2, HSF4, HSH2D, HSPA8, HSPBAP1, HTR6, HVCN1, HYI, HYPK, IARS2, ICAM3, IDUA, IFFO1, IFI44, IFT172, IFT80, IFTAP, IGBP1, IKBIP, IKBKB, IKZF3, IL11RA, IL13RA1, IL1R1, IL6R, ILK, ING4, INO80E, INPP5E, INPPL1, INSL3, INTS5, IPO5, IRF2BP1, IRF3, IRF8, IRF9, IRGQ, ITGB1BP2, ITIH4, ITM2A, ITM2C, ITPR3, IZUMO4, JAG2, JAK3, JMJD6, JMJD7, JMJD7-PLA2G4B, JPT2, JRKL, KANSL2, KARS1, KAT2B, KATNIP, KBTBD11, KCNAB3, KCNJ15, KCNMB4, KCNQ5, KCTD12, KCTD13, KDM2A, KDSR, KHDRBS1, KIAA0040, KIAA1143, KIAA1671, KIF19, KIF22, KIFC2, KLHL17, KLKB1, KLRC1, KLRK1, KMT5C, KNTC1, KRABD4, KRCC1, KRT72, KRTCAP2, KRTCAP3, L3HYPDH, L3MBTL1, LAMC1, LAMC3, LAMP2, LAMTOR2, LAPTM4B, LAPTM5, LASP1NB, LAT, LBH, LCAT, LCN12, LCNL1, LDAF1, LDHB, LDOC1, LGALS4, LGI4, LGR6, LHFPL2, LHX4, LIF, LIME1, LIMS2, LIPA, LLGL2, LMAN2L, LMBR1, LMBR1L, LMF2, LMLN, LMNTD2, LOC122539214, LOC124903372, LOC400499, LPAR6, LRCH4, LRG1, LRIF1, LRP8, LRPPRC, LRRC37A, LRRC39, LRRC45, LRRC56, LRRC57, LRRN2, LRRN3, LRSAM1, LSM10, LSM3, LSM5, LTA4H, LTB4R, LTBP4, LUC7L, LUC7L3, LY86, LY9, LYG1, LYRM1, LYSET, LYSMD4, LZTR1, MACROD2, MAFF, MAFK, MAMDC4, MAN2A2, MAN2C1, MANSC1, MAP2K1, MAP3K10, MAP3K12, MAP3K6, MAP4K5, MAPK1, MAPK8IP3, MAPKBP1, MARCHF1, MARCHF6, MARCHF7, MARVELD1, MASP2, MATCAP1, MBD6, MBOAT1, MC1R, MCOLN2, MDFIC, MDM4, ME3, MEA1, MED1, MEF2C, MEGF6, MEIOC, METAP2, METRNL, METTL13, METTL17, METTL21A, METTL3, METTL5, METTL9, MFSD8, MGAT1, MGST2, MIB2, MICAL1, MIGA2, MIMS1, MIMS2, MINDY2, MINDY3, MINK1, MKKS, MKRN2, MLLT11, MOB3B, MOGS, MON1A, MOSPD1, MOV10, MPC2, MPHOSPH9, MPLKIP, MPPE1, MRC2, MRI1, MRNIP, MROH1, MRPL11, MRPL14, MRPL3, MRPL32, MRPL34, MRPL37, MRPL38, MRPL48, MRPL50, MRPS10, MRPS23, MRPS31, MRPS33, MS4A1, MSH2, MSS51, MST1, MSTO1, MT1E, MTCH1, MTERF2, MTG1, MTRF1, MTX3, MUC20, MUS81, MXD3, MYBL1, MYCBPAP, MYEF2, MYH11, MYH3, MYH7B, MYL12A, MYO15B, MYO1B, MYO7B, MYO9B, MYSM1, MZF1, NAA16, NAA25, NAA40, NABP1, NACA, NADSYN1, NAGK, NAP1L1, NBEAL2, NBPF19, NBPF8, NCAPD2, NCR3LG1, NDOR1, NDST2, NDUFA1, NDUFA12, NDUFA13, NDUFA8, NDUFAF5, NDUFB1, NDUFB3, NDUFB5, NDUFB6, NDUFB9, NDUFC2, NDUFS4, NDUFV2, NEB, NECAP1, NEDD8, NEIL1, NEMF, NENF, NETO1, NEURL4, NFAT5, NFATC2IP, NFKBID, NFKBIZ, NHLRC3, NIBAN3, NICN1, NKTR, NLGN4Y, NLRC5, NLRP1, NMD3, NME2, NOA1, NOL4L, NOL9, NOXA1, NPC2, NPDC1, NPHP3, NPHP4, NPIPA1, NPIPA5, NPIPB15, NPIPB4, NPIPB5, NPM1, NPR2, NPRL2, NR2C1, NR2F6, NR4A2, NREP, NRIP1, NRN1, NSA2, NSL1, NSMCE4A, NSUN6, NT5DC1, NTN5, NUCB2, NUDCD1, NUMBL, NUP85, NXF1, NXT2, OAT, OAZ2, OBSCN, ODAD1, ODF2L, OFD1, OGA, OGFOD2, OGFOD3, OGT, OLA1, OLAH, OPA3, OPN3, OR52N4, ORAI2, ORC6, ORMDL1, OSBPL10, OSBPL7, OSTC, OVGP1, P2RY11, P2RY14, P3H1, P4HTM, PABIR1, PABPC1, PABPC1L, PABPN1, PACSIN2, PADI2, PAM16, PAN2, PANK4, PAPSS2, PAQR6, PAQR8, PARK7, PARL, PARP14, PARP15, PARP6, PATL2, PAX5, PAXBP1, PBLD, PBX4, PCDH9, PCED1A, PCGF3, PCNP, PCNX3, PCOLCE, PCOLCE2, PCSK4, PCSK7, PCYOX1, PDE1B, PDE4B, PDK2, PEG10, PER1, PET100, PEX19, PFDN1, PFDN5, PFKFB3, PGGHG, PHB1, PHF21A, PHF23, PHKG1, PHYH, PHYKPL, PICK1, PIDD1, PIEZO1, PIGG, PIGK, PIGL, PIGQ, PIK3R5, PILRB, PIM3, PIP4P1, PIP4P2, PISD, PJA1, PJVK, PKIA, PKIG, PKN2, PLA2G6, PLCB2, PLCG1, PLCH2, PLD2, PLEKHG4, PLEKHN1, PLIN4, PLK3, PLRG1, PLXNA3, PLXNA4, PMEL, PMVK, PNISR, PNKD, PNKP, PNMA3, PNN, PNOC, PNP, PNPLA4, PODN, POFUT2, POLE, POLE4, POLI, POLN, POLR1C, POLR1E, POLR3E, POLRMT, POMT1, POMT2, POU6F1, PPA1, PPFIBP2, PPM1N, PPOX, PPP1R12C, PPP1R35, PPP1R37, PPP1R3E, PPP2R1A, PPP6C, PPP6R2, PPT1, PRCP, PRDM15, PREPL, PRIM1, PRIMPOL, PRKACB, PRKD2, PROCA1, PROM2, PROSER3, PRP4K, PRPF38A, PRPF38B, PRPF39, PRPS1, PRR22, PRRC2A, PRRC2C, PRRT2, PRSS21, PRSS53, PRUNE1, PSAT1, PSMB7, PTAR1, PTBP2, PTCD3, PTCH2, PTDSS1, PTEN, PTGDS, PTGER2, PTK2, PTOV1, PTPA, PTPRCAP, PTS, PUDP, PUM2, PYGM, PYROXD2, QNG1, QPCT, QRICH1, QRICH2, QSOX2, QTGAL, R3HDM2, RAB7A, RABEP2, RABGGTA, RABGGTB, RAC2, RACK1, RAD54L2, RAD9A, RALGDS, RALGPS1, RALGPS2, RAP1GAP2, RASGRP2, RASSF5, RBBP6, RBM19, RBM25, RBM28, RBM39, RBM44, RBM5, RBM6, RBP5, RCAN2, RDH5, REC8, RECQL4, REEP4, RELCH, RELL2, RETN, REXO1, REXO4, RGL1, RGS19, RHBDF2, RHOA, RHOF, RHOH, RHOT2, RHPN1, RIC3, RICTOR, RIDA, RIMKLB, RIPK3, RLN2, RNASE6, RNASEK, RNF103, RNF126, RNF166, RNF19A, RNF2, RNF207, RNF41, RNFT2, RNPC3, ROBO3, RORA, RPA1, RPA2, RPAIN, RPL11, RPL14, RPL15, RPL21, RPL22, RPL23, RPL27, RPL27A, RPL31, RPL34, RPL35A, RPL36AL, RPL37A, RPL39, RPL4, RPL5, RPL6, RPL7, RPL9, RPP40, RPS11, RPS13, RPS14, RPS15A, RPS21, RPS24, RPS27A, RPS29, RPS3, RPS3A, RPS4X, RPS5, RPS6, RPS7, RRAGA, RRAGD, RSL1D1, RSL24D1, RSRC2, RSRP1, RTF2, RTRAF, RUBCNL, RUFY4, RWDD1, RWDD2B, S100A1, S100B, SAE1, SALL2, SAMTOR, SARAF, SARS2, SAV1, SAXO4, SBNO2, SCART1, SCLY, SCML1, SCN3A, SCNN1D, SCOC, SCPEP1, SDHAF3, SDHC, SDHD, SDR39U1, SEC31B, SEC61A2, SEC62, SECISBP2, SELENOF, SELENOO, SELPLG, SEMA6A, SEPHS2, SEPSECS, SEPTIN1, SERP1, SET, SETD1B, SETD5, SF3B1, SFI1, SFSWAP, SGK2, SGSM2, SGSM3, SH2B1, SH3BGRL, SHFL, SHMT2, SHQ1, SIGLEC7, SIK1, SIN3B, SIRT7, SLAIN1, SLC11A2, SLC12A4, SLC12A9, SLC13A4, SLC14A1, SLC17A9, SLC1A7, SLC20A1, SLC22A5, SLC25A28, SLC25A34, SLC25A35, SLC25A42, SLC25A45, SLC25A5, SLC26A6, SLC35A4, SLC38A7, SLC39A1, SLC39A8, SLC40A1, SLC44A1, SLC44A5, SLC51A, SLC60A1, SLC9A3, SLC9A8, SLFN12L, SLFN13, SLX4, SMIM14, SMIM20, SMIM30, SMIM5, SMTNL1, SMURF1, SNAPC2, SNAPC4, SNAPIN, SND1, SNED1, SNRNP70, SNRPA1, SNRPD2, SNRPE, SNRPN, SNX15, SNX3, SOCS4, SOCS5, SOX13, SPART, SPATA20, SPCS1, SPDYE2, SPEN, SPG7, SPIB, SPINK2, SPMIP4, SPNS1, SPNS3, SPPL2B, SPTBN5, SPTSSB, SREK1, SRP72, SRRM2, SRRT, SRSF11, SRSF2, SRSF7, SS18L1, SSH3, SSR1, SSR2, ST13, STAP1, STARD9, STAT2, STEAP3, STIMATE-MUSTN1, STK17A, STK35, STK36, STMP1, STRADA, STRBP, STX16, STX2, STX8, SUCLG1, SUCLG2, SUGP2, SULT1A1, SULT1B1, SUMO2, SUN1, SURF2, SVBP, SVIP, SWI5, SYCP2, SYK, SYNE4, SYNGR2, SYNPO, SYPL1, SYTL1, SZT2, TAF12, TAF1C, TAF7, TAGAP, TAGLN, TALDO1, TARDBP, TATDN1, TBC1D10C, TBC1D9, TBKBP1, TBX21, TCAIM, TCEA1, TCEAL8, TCERG1, TCF4, TCIRG1, TCL1A, TCOF1, TEKTIP1, TELO2, TENM1, TENT4A, TEP1, TEPSIN, TGFB3, THAP12, THBS3, THEM6, THOC1, THOC7, TIMM9, TLDC2, TLE1, TLR10, TM7SF3, TMC6, TMC8, TMED10, TMEM120B, TMEM138, TMEM14B, TMEM14C, TMEM175, TMEM181, TMEM182, TMEM184A, TMEM203, TMEM216, TMEM230, TMEM248, TMEM250, TMEM259, TMEM38B, TMEM41B, TMEM60, TMEM63A, TMEM63B, TMEM63C, TMEM69, TMEM9, TMPRSS6, TMSB4Y, TMUB2, TNFRSF10B, TNFRSF10C, TNFRSF10D, TNFRSF25, TNFSF4, TNK2, TNNT3, TNPO2, TNS3, TOGARAM2, TOMM22, TOMM5, TOMM7, TOR1A, TP53I13, TPH1, TPM2, TPRG1L, TPRKB, TPT1, TRABD, TRAF1, TRAF4, TRAM1, TRAPPC14, TREML2, TRIM13, TRIM25, TRIM3, TRIM38, TRIM46, TRIM66, TRMT1, TRMT11, TRMU, TRUB1, TSC1, TSLIG3C, TSN, TSPAN13, TSPAN32, TSPOAP1, TSSK4, TTC13, TTC14, TTC16, TTC21A, TTC24, TTC31, TTC34, TTC39B, TTC9, TTLL3, TTN, TUB, TUBG2, TUBGCP6, TVP23A, TXLNG, TXNDC12, TXNL1, TYK2, TYMP, TYW5, U2AF1L4, UBA2, UBA7, UBAP1L, UBE2D1, UBE2N, UBE2V1, UBE2V2, UBIAD1, UBL3, UBL7, UBLCP1, UBR2, UBTD2, UBXN11, UFC1, UGDH, UHRF2, ULK1, ULK3, UNC119B, UNC5CL, UNKL, UPK3B, UQCR10, UQCR11, UQCRB, UQCRC2, UQCRH, USF1, USP15, USP49, USP9Y, UTP15, UTY, UVSSA, VAMP1, VAMP8, VAT1, VCF2, VDAC2, VMAC, VPREB3, VPS16, VPS33B, VPS9D1, WASF1, WASHC1, WBP1, WDFY4, WDR19, WDR27, WDR55, WDR59, WDR73, WDR74, WDR75, WDR82, WDR90, WDR91, WDR97, WHAMM, WHRN, WNT1, WNT10B, WRAP73, XCL1, XPNPEP3, XRCC3, XRCC5, XRCC6, YJEFN3, YJU2B, YTHDC2, ZACN, ZAP70, ZBED5, ZBP1, ZBTB17, ZBTB25, ZBTB37, ZBTB40, ZBTB46, ZC3H12A, ZC3H12D, ZC3HAV1L, ZCCHC10, ZCCHC2, ZDHHC11, ZDHHC11B, ZDHHC2, ZDHHC8, ZFAND1, ZFC3H1, ZFY, ZGPAT, ZGRF1, ZMAT1, ZMAT2, ZMIZ2, ZMYM6, ZNF121, ZNF169, ZNF224, ZNF251, ZNF276, ZNF277, ZNF316, ZNF326, ZNF335, ZNF33A, ZNF37A, ZNF397, ZNF404, ZNF484, ZNF512B, ZNF513, ZNF558, ZNF561, ZNF583, ZNF587, ZNF587B, ZNF589, ZNF605, ZNF615, ZNF616, ZNF655, ZNF683, ZNF692, ZNF700, ZNF710, ZNF736, ZNF75A, ZNF76, ZNF783, ZNF789, ZNF83, ZNF841, ZNF860

Column: pone.0141171.s005.xls-results_0_01_ALL_ENSG-MvFii
Caption: This file includes count-based expression data (matrix_counts) and the comparison matrix inputs for DESeq analysis and an overview of the results.(XLS)  Click here for additional data file
Genes (1434): AARSD1, ABCA10, ABCA5, ABCA7, ABCC2, ABCD4, ABI3, ABRACL, ACAA2, ACAP3, ACBD6, ACCS, ACOXL, ACTB, ACVR2B, ADAT2, ADCY4, ADGRB1, ADGRE1, ADHFE1, ADM, AGTRAP, AHI1, AK1, AKAP9, AKR1C1, AKR7A2, ALDH3B1, ALG14, ALKBH6, ALS2CL, AMN, AMT, AMY2B, ANAPC11, ANAPC2, ANAPC4, ANGEL2, ANKFY1, ANKHD1, ANKRD12, ANKRD13D, ANKRD22, ANKRD36, ANKRD36B, ANKRD36C, ANKRD49, ANKRD54, ANKS3, ANKZF1, ANO8, ANO9, ANOS1, ANXA5, AP1G1, AP1G2, AP1S1, AP2S1, AP3M2, AP4B1, APBB3, APOBEC3C, APOBEC3G, ARF1, ARF4, ARFGAP1, ARHGAP29, ARHGAP33, ARHGDIB, ARHGEF10L, ARK2N, ARL11, ARL16, ARL5B, ARL6IP4, ARPC1B, ARPC2, ARPC3, ARPC4, ARPC5, ARV1, ASAH1, ASB16, ASF1B, ASH1L, ASIC1, ASIC3, ASPHD2, ATAD3B, ATG16L2, ATG3, ATG4D, ATP1B3, ATP5F1A, ATP5F1E, ATP5MC2, ATP5MC3, ATP5PB, ATP5PD, ATP5PF, ATP6V0B, ATP6V0D1, ATP6V1B2, ATP8B3, AZU1, BAIAP2L2, BANF1, BASP1, BATF2, BATF3, BBS2, BCKDK, BCL2A1, BCLAF3, BHLHA15, BID, BIRC5, BMAL1, BMP6, BOD1L1, BRAT1, BRD1, BRI3, BRICD5, BRK1, BRWD3, BSG, BST1, BTAF1, BTBD19, BTN2A1, BTN3A1, C11orf21, C12orf75, C19orf38, C1QA, C1QC, C1QTNF6, C1orf159, C2CD2, C2orf92, C4BPB, C5orf24, C8G, C9orf72, CACNA1H, CACNA1I, CACNB1, CACNB2, CALHM6, CALM3, CALML6, CAP1, CAPN3, CAPRIN2, CAPS, CAPZB, CARD14, CARD16, CARMIL2, CARMIL3, CARS2, CASP5, CASP8, CATSPER2, CAV1, CBR1, CCDC14, CCDC154, CCDC167, CCDC17, CCDC180, CCDC188, CCDC200, CCDC57, CCDC66, CCDC78, CCDC88B, CCER2, CCHCR1, CCNL1, CCNL2, CCNT1, CCNT2, CCT3, CCT4, CCT7, CD14, CD180, CD1C, CD33, CD40, CD74, CD79B, CDA, CDC42BPG, CDC42EP2, CDC42EP4, CDH26, CDK10, CDK11A, CDK14, CDK16, CDK2AP1, CDK3, CDK4, CDK5, CDK5RAP3, CEBPD, CELF1, CELSR3, CENPM, CENPT, CEP164, CEP170, CEP19, CEP290, CEP295, CEP43, CEP85L, CES4A, CFAP44, CFAP70, CFD, CFL1, CFP, CHD1, CHD3, CHKB, CHMP2A, CHMP4B, CHPF, CHST13, CHST15, CHST2, CHTF18, CHTF8, CIAO2A, CIAO3, CKAP4, CKS1B, CLASRP, CLCN2, CLCN6, CLDN15, CLDND2, CLEC12A, CLEC1B, CLIC4, CLN6, CLTA, CLTB, CNTD1, CNTRL, COA3, COBLL1, COL18A1, COL4A4, COL5A2, COL7A1, COPB2, COPZ1, COQ10A, CORO1B, CORO1C, CORO6, COTL1, COX16, COX17, COX5A, COX7A2L, COX8A, CPE, CPNE5, CPPED1, CPSF1, CPT1B, CRAMP1, CREB3, CREBZF, CREG1, CROCC, CRYBG2, CRYGS, CRYL1, CSAD, CSTA, CSTB, CTC1, CTSG, CTSH, CTSK, CTSS, CTSZ, CUBN, CUL7, CUL9, CXCL16, CXXC5, CXorf38, CXorf65, CYB5R2, CYP1B1, CYP2D6, CYP4F12, CYP4F22, D2HGDH, DAD1, DAP, DBH, DBI, DCAF16, DCAF8, DCDC2B, DCST2, DCTPP1, DDOST, DDX11, DDX17, DDX3Y, DDX47, DDX51, DDX55, DDX56, DDX60L, DEDD2, DENND4B, DENND5B, DERA, DERL3, DGKA, DGKE, DGKG, DHFR, DHX36, DIP2A, DISP3, DLEC1, DMAP1, DMPK, DMTF1, DNAH1, DNAJB13, DNAJB14, DNASE1, DNHD1, DNTTIP1, DOCK3, DOK3, DPH1, DPY30, DRAP1, DRC3, DSC2, DSP, DUOX1, DYNC1LI2, DYNLRB1, DYNLT1, E4F1, EAF2, EBLN2, ECE2, ECHDC2, ECHS1, EDN3, EDRF1, EFCAB13, EFCAB8, EFEMP2, EFHC1, EGLN2, EHD3, EIF1AX, EIF1AY, EIF2S2, EIF2S3, EIF3I, EIF4A1, EIF4EBP1, EIF6, ELANE, ELL2, ELMO3, ELMOD3, ELOC, ELOF1, EMC3, EME2, ENGASE, ENO3, ENOSF1, ENTPD4, EPB41L3, EPHB4, EPHX1, EPM2AIP1, EPS8, ERCC5, ERFL, ERGIC1, ERMARD, ERMN, ERO1B, ERVK3-1, ETFA, ETS2, EVI2B, EXD3, EXOG, EZH1, FA2H, FAM111A, FAM13A, FAM153A, FAM167A, FAM171B, FAM184B, FAM193B, FAM20A, FAM217A, FAM221A, FAM229A, FAM32A, FAM76B, FAM91A1, FAN1, FBF1, FBN2, FBXO38, FBXO44, FCER1G, FCGR2A, FCGR3A, FCGR3B, FCHSD1, FCN1, FCRLA, FEM1C, FFAR2, FGD2, FH, FHIP2B, FIBP, FKBP1A, FKBP2, FKTN, FLT3LG, FLYWCH1, FMNL2, FN1, FNBP4, FNDC3A, FOLR2, FPR1, FPR2, FRMD4A, FTCD, FTH1, FTL, FUNDC1, FYRD1, G2E3, GAB3, GABPB2, GAL3ST4, GALNT9, GALT, GAPDH, GARIN1A, GASK1B, GBGT1, GDI2, GDPD3, GET3, GFOD1, GGH, GGT7, GIGYF1, GINS3, GIPR, GLDC, GLO1, GLRX, GLT1D1, GLTP, GLYCTK, GNS, GOLGA1, GOLGA4, GOLGA8A, GOLGA8B, GOLGA8S, GP1BA, GPBAR1, GPC2, GPR75, GPRASP1, GPRC5D, GPRIN3, GPSM1, GPT, GRB2, GRIN2C, GRIN3B, GRIPAP1, GRK3, GRM2, GRN, GSAP, GSDMB, GSTA4, GSTM2, GSTM4, GSTO1, GSTP1, GTSF1, GZMK, H2AX, H2BC12, H3-3A, HADHA, HAGHL, HAUS1, HAVCR2, HDAC10, HEATR3, HECW2, HEMK1, HEXD, HGS, HIP1R, HM13, HMBOX1, HNRNPH1, HOOK2, HOPX, HSF4, HSH2D, HSP90B1, HSPBAP1, HVCN1, HYI, HYPK, ICMT, IDH2, IDUA, IFFO1, IFI44, IFI44L, IFITM3, IFT172, IFT80, IGF1, IGLL5, IGSF6, IGSF9B, IKBKB, IKBKG, IL11RA, IL13RA1, IL1RN, ILK, INCA1, ING2, INO80D, INPP5B, INPP5E, INSL3, INSR, IRAK3, IRF8, IRF9, IRGQ, ISOC2, ITGB1BP2, ITIH2, ITIH3, ITIH4, ITLN1, ITM2A, ITM2C, ITPR3, IZUMO4, JAK3, JCHAIN, JDP2, JMJD7-PLA2G4B, JPT1, KATNIP, KCNAB3, KCNE3, KCNMA1, KCNN3, KCTD13, KDELR2, KDM1B, KDM3A, KDM5D, KHDC4, KHK, KIAA0930, KIF19, KIF26A, KIFC2, KLF4, KLHL17, KLHL3, KLKB1, KLRK1, KNDC1, KPNA5, KREMEN1, KRIT1, KRT72, KRTCAP2, KYNU, L3HYPDH, L3MBTL1, LACTB, LAMC1, LAMC3, LAMP5, LAMTOR2, LAPTM5, LASP1NB, LAT, LCAT, LCN12, LCNL1, LDLRAD3, LDOC1, LEAP2, LHFPL2, LHX4, LIMS2, LIN7C, LIPN, LLGL2, LMAN2, LMF2, LMLN, LMNTD2, LMTK1, LOC122539214, LOC400499, LOXL3, LPIN3, LRATD2, LRIG2, LRRC37A, LRRC39, LRRC4, LRRC7, LRRK1, LRRK2, LRRN2, LSM10, LSM12, LTB4R, LTBR, LUC7L, LUC7L3, LY86, LY96, LYG1, LYN, LYNX1, LZTR1, MAFK, MAMDC4, MAN1A1, MAN2A2, MAN2C1, MAP2K3, MAP3K12, MAP4K3, MAPK8IP3, MARCHF1, MARCHF6, MASP2, MATCAP1, MATCAP2, MBTD1, MC1R, MCM2, MDM4, ME3, MEA1, MEF2C, MEGF6, METAP1D, METTL13, METTL3, MFSD8, MGLL, MGST2, MIB2, MICALL2, MIGA2, MINDY2, MINDY3, MIOX, MIXL1, MLLT11, MMP21, MOB3B, MON1A, MOV10, MPST, MRC2, MRI1, MRNIP, MRPL36, MRPL37, MRPL38, MRPL51, MRPS10, MRPS18A, MRPS25, MRPS28, MRPS33, MSANTD2, MSR1, MSRB1, MSS51, MST1, MSTO1, MTCH2, MTERF2, MTG1, MTR, MTRF1, MTX3, MUS81, MXRA7, MXRA8, MYBL2, MYDGF, MYEF2, MYH11, MYH3, MYH7B, MYL6, MYO15B, MYO1D, MYO7B, MYSM1, MZB1, MZF1, NAA16, NAA25, NAA40, NABP1, NABP2, NADSYN1, NAGA, NAMPT, NBPF8, NCAPD2, NCF2, NCR3LG1, NDOR1, NDST1, NDUFA12, NDUFA8, NDUFB3, NDUFB5, NDUFB6, NDUFV2, NEB, NECAP1, NEDD8, NEIL1, NEURL1, NEURL4, NFAT5, NFATC2IP, NHLRC3, NKAIN1, NKTR, NLGN3, NLGN4Y, NLRC4, NLRC5, NLRP1, NOA1, NOL11, NOL4L, NOL8, NOL9, NOP10, NOXA1, NPC2, NPHP3, NPIPA1, NPIPA5, NPIPB11, NPIPB4, NPIPB5, NPR2, NPRL2, NQO2, NR2C1, NR2F6, NRCAM, NRIP2, NRN1, NSUN6, NT5DC2, NT5DC3, NTN5, NUP85, NUTF2, OAZ1, OAZ2, OBSCN, ODAD1, ODF2L, OFD1, OGA, OGT, OLA1, OLFM1, OPRL1, OR52N4, ORAI2, ORMDL1, OSBPL7, OSTC, OTOF, OTUD3, OVGP1, P2RY11, P2RY13, P2RY14, P4HB, P4HTM, PABPC1L, PALD1, PAM16, PAN2, PAPSS2, PAQR6, PARK7, PARM1, PARP15, PARP6, PATJ, PATL2, PAXBP1, PCBD1, PCED1A, PCGF3, PCP2, PCSK4, PDCL3, PDE4D, PDE6C, PDHB, PDIA4, PDIA6, PDK2, PDK4, PDLIM1, PDXK, PECAM1, PER1, PEX1, PFDN1, PFN1, PGAM1, PGAP1, PGBD5, PGD, PGGHG, PGM5, PHC3, PHEX, PHIP, PHKG1, PHYKPL, PID1, PIDD1, PIGG, PIGL, PIK3AP1, PILRA, PILRB, PIP4P1, PIP5K1B, PIWIL2, PJVK, PKN2, PLA2G6, PLAAT2, PLAUR, PLBD1, PLCG1, PLCG2, PLCH2, PLEKHG4, PLEKHG5, PLIN2, PLIN4, PLK1, PLK3, PLOD1, PLSCR3, PLXDC1, PLXDC2, PLXNA3, PLXNA4, PLXNB2, PMEL, PMVK, PNISR, PNN, PNOC, PNPLA4, PNPO, POC1A, POFUT2, POLI, POLR1C, POLR3E, POMT1, POU2AF1, POU6F1, PPA1, PPAN, PPFIBP2, PPIB, PPIL4, PPP1CA, PPP1R37, PPP1R3E, PPP1R7, PRADC1, PRAM1, PRDM15, PRDX1, PRDX3, PRDX4, PRDX5, PRELID1, PRMT2IP, PRP4K, PRPF38B, PRPF39, PRR16, PRRC2C, PRRT2, PRSS53, PSAP, PSMB10, PSMB6, PSMB7, PSMC3, PSMD14, PSMD4, PSMD8, PTAR1, PTBP2, PTCD3, PTK7, PTOV1, PTPA, PTPRCAP, PTRHD1, PUDP, PYCARD, PYROXD2, QRICH2, RAB31, RABGGTB, RABL2A, RAD52, RAD54L2, RALGPS1, RALY, RASGRP2, RASGRP4, RASL11A, RASSF2, RASSF5, RBAK, RBFOX3, RBM25, RBM26, RBM47, RBM5, RBP5, RBPMS, RDH5, REC8, RELCH, RELL2, RET, RETN, RGS19, RHOB, RHOC, RHOT2, RHPN1, RIC3, RICTOR, RILPL1, RIMKLB, RITA1, RNASE6, RNASEH2A, RNASEK, RNF103, RNF122, RNF130, RNF144B, RNF166, RNF167, RNF207, RNF43, RNPC3, ROBO3, RORA, RPA2, RPA3, RPH3A, RPL39, RPN1, RPN2, RPS4X, RPS4Y1, RRAS, RRP7A, RSRP1, RTF2, RTN1, RTN2, RTRAF, RUFY2, RUFY4, RXRA, RYR3, S100A1, S100A9, SAMD8, SAPCD2, SASH1, SAXO4, SBNO2, SCART1, SCD5, SCIMP, SCLY, SCML1, SCNN1D, SCPEP1, SDC3, SDF2L1, SDHB, SDHC, SDR39U1, SDSL, SEC11C, SEC14L1, SEC31B, SEC61A2, SEC61B, SEC61G, SECTM1, SEL1L3, SELENOO, SELENOS, SEMA4A, SEMA4G, SEMA6A, SEPSECS, SEPTIN1, SERHL2, SETD4, SETD5, SETD9, SEZ6L, SF3B1, SF3B6, SFI1, SFRP5, SGK2, SGSM2, SGSM3, SGTA, SH3BGRL2, SHANK1, SHC2, SHMT2, SIGLEC10, SIGLEC14, SIGLEC7, SIGLEC9, SIN3B, SIRT7, SKAP2, SLC11A1, SLC11A2, SLC13A4, SLC15A3, SLC18A1, SLC1A4, SLC1A5, SLC20A1, SLC25A11, SLC25A20, SLC25A27, SLC25A34, SLC25A37, SLC25A42, SLC25A45, SLC25A5, SLC26A6, SLC29A1, SLC29A2, SLC2A11, SLC30A7, SLC31A1, SLC31A2, SLC37A3, SLC39A1, SLC39A10, SLC40A1, SLC43A2, SLC43A3, SLC44A1, SLC51A, SLC60A1, SLC9A3, SLCO5A1, SLFN12L, SLFN13, SLFNL1, SMCO4, SMURF1, SNAP29, SNAPC2, SNAPC4, SNAPIN, SND1, SNED1, SNRNP70, SNRPN, SNX15, SNX2, SNX3, SNX8, SOCS4, SORT1, SPATA6, SPCS1, SPCS2, SPDYE2, SPEG, SPG7, SPIB, SPICE1, SPIN3, SPINK2, SPNS1, SPPL2B, SPRED1, SPTBN5, SPTSSA, SREBF1, SREK1, SRRM2, SRSF11, SS18L1, SSR2, SSR3, ST14, ST7, STARD9, STIMATE-MUSTN1, STK35, STMP1, STRADA, STT3A, STX11, STX16, STX2, STX5, SUGP2, SULT1A1, SUN1, SVBP, SYAP1, SYCP2, SYK, SYNE4, SYNGR2, SYTL1, SZT2, TAF12, TAF1C, TALDO1, TAPBPL, TARBP1, TASOR2, TBC1D1, TBC1D30, TBC1D32, TBC1D8, TBC1D9, TBXAS1, TCF4, TCN2, TEAD2, TEKTIP1, TENM1, TENT4A, TEP1, TEPSIN, TESC, TGFB3, THBS3, THOC1, TK1, TLDC2, TLR10, TLR2, TMED3, TMED9, TMEM120B, TMEM14C, TMEM168, TMEM175, TMEM181, TMEM184A, TMEM258, TMEM259, TMEM41B, TMEM60, TMEM63A, TMEM63B, TMPRSS5, TMPRSS6, TMSB4Y, TMT1A, TNFRSF10C, TNFRSF13B, TNFRSF17, TNFRSF1B, TNFRSF25, TNFSF13, TNK1, TNK2, TNNI2, TNNT1, TNNT3, TNPO2, TNS3, TOGARAM2, TOMM22, TOMM7, TPH1, TPM2, TPT1, TRABD, TRAF1, TRAPPC14, TREM1, TRIB1, TRIM13, TRIM3, TRIM46, TRIM66, TRIO, TRMT1, TRMT11, TRMU, TRNP1, TSC1, TSKS, TSPAN13, TSPAN32, TSPOAP1, TSSK4, TST, TTC14, TTC16, TTC21A, TTC39B, TTLL3, TTN, TTYH3, TUB, TUBA1B, TUBG2, TUBGCP6, TUT1, TUT4, TXNDC17, TYK2, TYMS, TYROBP, UAP1L1, UBA7, UBAP1L, UBB, UBE2J1, UBE2L3, UBE2V2, UBL4A, UBR2, UBTD1, UBXN11, UCP2, UFC1, UGT2B17, UHRF2, ULK1, ULK3, UNKL, UPK3B, UQCR10, UQCRC1, UQCRC2, UQCRH, USF1, USP15, USP45, USP49, USP9Y, UTF1, UTP15, UTY, UVSSA, VAMP1, VAMP5, VASP, VAV2, VCAN, VDAC1, VDR, VMAC, VMO1, VPS9D1, VSIR, WARS1, WASHC1, WDFY4, WDR19, WDR27, WDR55, WDR59, WDR73, WDR75, WDR90, WDR91, WDR97, WNT10B, WNT8B, XCL1, XCR1, XRCC4, XRCC6, YBX1, YJEFN3, YJU2B, YOD1, YTHDC2, ZAP70, ZBED5, ZBTB17, ZBTB25, ZBTB37, ZBTB40, ZBTB43, ZBTB46, ZC3H12D, ZDBF2, ZDHHC11, ZDHHC11B, ZDHHC8, ZFC3H1, ZFHX3, ZFY, ZGRF1, ZKSCAN8, ZMAT1, ZMAT5, ZMIZ2, ZMYM6, ZNF121, ZNF169, ZNF224, ZNF23, ZNF276, ZNF296, ZNF331, ZNF335, ZNF337, ZNF354B, ZNF354C, ZNF385A, ZNF397, ZNF445, ZNF502, ZNF512B, ZNF516, ZNF524, ZNF528, ZNF529, ZNF550, ZNF587, ZNF587B, ZNF589, ZNF600, ZNF605, ZNF655, ZNF662, ZNF682, ZNF683, ZNF692, ZNF700, ZNF736, ZNF783, ZNF787, ZNF789, ZNF814, ZNF83, ZNF841, ZNF862, ZNF875, ZRANB2, ZSWIM5

Column: pone.0141171.s005.xls-results_0_01_ALL_ENSG-CONvT0
Caption: This file includes count-based expression data (matrix_counts) and the comparison matrix inputs for DESeq analysis and an overview of the results.(XLS)  Click here for additional data file
Genes (53): AARSD1, ADCY4, AP5Z1, ASIC3, BCAS1, BCL2L14, CCDC78, CDK6, CHKB, CHTF18, EGLN2, ELMO3, FLYWCH1, GLI4, IFI27, IFIT3, IL2RA, JMJD7-PLA2G4B, KLRK1, KMT5C, LMNTD2, LOC400499, MAPK8IP3, MDFIC, MIGA2, MMP24, MYO15B, NEIL1, NFKBID, NOXA1, OAS3, OVCH1, P2RY11, PCGF3, PNRC2, PTCH2, RBM20, SEPTIN1, SERPINB6, SLC40A1, SLC5A10, SPAG4, SPPL2B, STARD9, TAF1C, TMEM184A, TMEM259, TNNT3, TPM2, TYMP, WDR24, WDR55, ZNF335

Column: pone.0141171.s005.xls-results_0_01_ALL_ENSG-CONvA
Caption: This file includes count-based expression data (matrix_counts) and the comparison matrix inputs for DESeq analysis and an overview of the results.(XLS)  Click here for additional data file
Genes (461): ABCA2, ABCG1, ACVR1B, ADA, ADAMTS14, ADGRG1, ADHFE1, ADNP2, AFMID, AGBL2, AK1, AKAP6, AMT, AMY2B, ANKDD1A, ANO10, ANO9, AP1G2, APP, ARHGAP32, ARK2C, ARSD, ASCL2, ASTN2, ATG16L2, ATRX, AVPI1, B3GAT1, B4GALT1, BAG2, BCL2L14, BIK, BIVM, BNIP3L, BOK, BRICD5, BTBD9, BTG2, BTN3A1, BTRC, C17orf107, C1orf198, C4BPB, CAMK2N1, CAPRIN2, CARMIL3, CBR3, CCDC146, CCDC174, CCDC78, CCR9, CD5, CDK5RAP3, CDON, CEACAM1, CEP78, CERCAM, CES4A, CFAP70, CIMAP1B, CKAP4, CLIC3, CMKLR1, CMPK2, CMTR1, CNN3, CNTNAP2, COLQ, COP1, CREM, CRLF3, CRY1, CRY2, CSAD, CSGALNACT1, CTH, CX3CR1, CXCR5, CYP2J2, CYP51A1, DDX1, DDX17, DDX60, DDX60L, DENND2C, DHCR7, DLEC1, DNAJC6, DOCK5, DORIP1, DPYSL4, DTHD1, DTX3L, DUSP11, DUSP8, EFR3B, EID2, EIF1AX, EIF2AK2, ELL2, ELMOD3, ENPP5, EPSTI1, ERBB2, ERCC6L, ERICH3, ETV3, EVI2A, FAM111A, FAM117B, FAM168B, FAM193B, FANCA, FAR2, FBXO44, FBXO6, FBXO8, FCHSD1, FGF9, FGR, FTH1, FZD7, FZD8, GALR2, GCNT4, GCOM1, GDF7, GFOD1, GIPR, GJB6, GJC2, GK5, GMPR, GOLGA8A, GPR132, GPR155, GPR18, GPR183, GPT, GRWD1, GSDMB, HABP4, HAUS8, HELZ2, HERC5, HERC6, HFE, HIPK2, HSF4, HSPA13, HSPA2, IFI27, IFI35, IFI44, IFI44L, IFI6, IFIH1, IFIT1, IFIT3, IGFL2, IL11RA, INTS5, IRF2BP1, IRF7, IRF9, IRS2, ISCA1, ISG15, ISM1, ITGA1, JADE1, KBTBD11, KBTBD7, KCNAB3, KCNMB4, KCNQ1, KCNQ5, KCTD5, KDM6B, KIAA1586, KIF18B, KLF16, KLHL17, KLHL25, KLHL26, KRT2, L3HYPDH, L3MBTL1, LAG3, LAMTOR3, LANCL2, LASP1NB, LCMT2, LCN12, LCNL1, LEPROTL1, LGALS3BP, LGALS9, LGALS9B, LGALS9C, LITAF, LONRF1, LPAR3, LSM14A, LY6E, LYPD3, LYSMD3, MAGI3, MAML3, MANSC1, MAP3K21, MAX, MC1R, MCOLN3, ME1, ME3, MED26, MEPCE, METTL16, METTL21A, METTL3, MFAP1, MICB, MIMS2, MLC1, MPP7, MRPL50, MRPS10, MSANTD3, MST1, MTRF1, MX1, MX2, MXI1, MYB, MYO15B, MYRF, N4BP3, NAA40, NAB2, NABP1, NALF2, NAMPT, NAP1L2, NAP1L3, NARS2, NBPF8, NEB, NET1, NEXN, NFE2L2, NFIA, NKAIN1, NPTX1, NR1D2, NRARP, NUDT6, OAS1, OAS2, OAS3, OBI1, OGT, OR52N4, OSBPL5, OSBPL7, OTOF, PABIR1, PABPC1L, PAN2, PARP12, PARP14, PARP15, PARP9, PATL2, PAX8, PBX1, PCSK4, PDE4B, PDGFRB, PDZD2, PEG10, PFKFB3, PFN2, PGAP1, PGRMC2, PHF11, PHLDA3, PHLPP1, PIF1, PIGL, PLEKHN1, PLSCR1, PMEL, PNPLA8, PPARGC1B, PPM1B, PPM1D, PPP1CB, PPP1R8, PRF1, PRMT6, PRPF4, PRR5L, PRSS53, PTGDS, PTGER3, RAB21, RAB33A, RAB3A, RASL11A, RASSF4, RBM38, RDH5, REC8, RGCC, RGL1, RGS16, RHOH, RIC3, RND1, RNF138, RNF213, RPL4, RPS3A, RSAD2, RSL1D1, RUFY4, RUNDC1, RYBP, S1PR1, S1PR4, SACK1F, SAMD9L, SAMSN1, SARAF, SDCBP, SEC14L2, SEC31B, SEC62, SETD7, SH3D19, SH3PXD2B, SHC2, SHFL, SHISA2, SIGLEC1, SIRPB1, SKIL, SLAMF8, SLC22A23, SLC25A29, SLC26A6, SLC2A3, SLC41A3, SLC44A5, SLC49A3, SLC52A1, SLC5A11, SLC7A8, SLFN12L, SLFN13, SNIP1, SOWAHC, SP100, SPAG6, SPATA2, SPATA2L, SPATS2L, SPOCK2, SPON2, STAT1, STAT2, STK36, SYAP1, SYCP2, SYNE4, SYPL1, TAMALIN, TANC2, TBL1X, TCIRG1, TDRD7, TEX30, TFIP11, TGIF2, THAP5, THAP9, TLR5, TM6SF1, TMEM102, TMEM115, TMEM63C, TMEM86A, TOGARAM2, TPM2, TPPP, TPRG1L, TRIM22, TRIM25, TSC22D2, TSHZ3, TSLIG3B, TSPAN18, TSPAN32, TTC13, TTC16, TTC21A, TTLL3, TYK2, UBA7, UBE2B, UBE2H, ULK3, UMPS, UNC93B1, URGCP, USP18, USP28, VAMP1, WNT11, WNT7A, XAF1, XYLT1, YJEFN3, YPEL5, ZBED8L, ZBP1, ZBTB18, ZBTB21, ZDHHC11, ZFP37, ZFP82, ZGRF1, ZNF17, ZNF180, ZNF184, ZNF222, ZNF227, ZNF230, ZNF250, ZNF329, ZNF331, ZNF334, ZNF395, ZNF416, ZNF426, ZNF430, ZNF549, ZNF552, ZNF570, ZNF571, ZNF649, ZNF667, ZNF692, ZNF765, ZNF777, ZNF80, ZNF813, ZNF830, ZSCAN25, ZSCAN31
